Gene lists read by software from the paper's tables and supplementary files (Rummagene). Names were converted to human gene symbols, whatever the organism studied; row order is not kept.

Genes (116): HSPA8, GAPDH, RPS5, RPS9, HSPA5, RPL32, CYB5B, DDX21, H4C1, PRPH, RPL21, SCCPDH, RPS4X, RPL6, RPL27A, KRT1, CYB5R3, RPL35, RPL8, VMA12, SGPL1, HSP90AA1, HSP90B1, EMB, EEF1G, KRT5, LBR, TMX1, SLC25A4, RPS13, ACLY, ACTG1, PPIA, ALDOA, STT3A, HSD17B12, KRT10, DDX5, CYP51A1, HSPA9, VDAC1, EEF1A1, RPL7A, HNRNPA2B1, H2AC20, FECH, MDH2, RTN4, VIM, RPL27, GOT2, H1-0, VDAC2, VDAC3, RPN1, RPL14, PDIA3, PHB2, SLC16A3, EPHX1, RPL15, RPL7, ATP5F1B, ART3, KRT2, RPL28, TOMM22, RPL31, HNRNPA1, DHRS1, SLC25A3, H3-5, RPS18, TUBB3, TMEM33, RPL4, H1-1, NUCLEOLIN, SLC25A5, LDHA, RAN, YWHAZ, PC, PCYOX1, ENO1, RAB1A, EIF4A2, ATP2A2, ATP5F1A, RPS8, HNRNPU, H1-4, CANX, SLC25A20, SEC61A1, HSP90AB1, UBA52, H1-5, LRRC59, TIMM17B, LSS, RPL13A, PKM, ASNS, BSG, HNRNPH1, NME1, TUBB, SHMT2, RPS11, CCT2, RPL18, VAT1, SRPRB, EEF2, HSPD1
Column: cb2c00122_si_002.xlsx-Proteomics_results-Unnamed_4

Paper: PMC9127799
